Paper: PMC11010753
Gene lists read by software from the paper's tables and supplementary files (Rummagene). Names were converted to human gene symbols, whatever the organism studied; row order is not kept.

Column: sj-docx-2-cll-10.1177_09636897241241992.docx-1-Gene_Name
Genes (9): ABCG2, CD34, GAPDH, NANOG, NT5E, PAX6, POU5F1, SOX2, THY1
